Gene lists read by software from the paper's tables and supplementary files (Rummagene). Names were converted to human gene symbols, whatever the organism studied; row order is not kept.

Genes (5): DHODH FDX1 FTH1 GPX4 SLC7A11
Column: ADVS-13-e18323-s002.pdf-1-F

Genes (14): CD4 CD8A FDX1 FTH1 GPX4 IFIH1 MAP1LC3B MAVS PAX8 PECAM1 RIGI STING1 TBK1 TOMM20
Column: ADVS-13-e18323-s004.docx-0-Antibody_target

Paper: PMC12866870
